Paper: PMC12217521
Source: Rummagene, which extracts columns of genes from supplementary tables. Genes are given as human symbols even where the study used another organism, and not in the table's order.

Column: 41419_2025_7795_MOESM13_ESM.xlsx-Sheet1-ProteinID
Genes (100): ADIPOQ, ANGPT2, AXL, BDNF, BMP4, BMP6, BTC, CCL1, CCL11, CCL13, CCL15, CCL16, CCL17, CCL18, CCL19, CCL2, CCL20, CCL22, CCL23, CCL24, CCL25, CCL26, CCL27, CCL28, CCL3, CCL4, CCL5, CCL7, CCL8, CNTF, CSF1, CSF2, CSF3, CX3CL1, CXCL1, CXCL11, CXCL12, CXCL13, CXCL5, CXCL6, CXCL8, CXCL9, EGF, EGFR, FGF4, FGF6, FGF7, FGF9, FLT3LG, GDNF, HGF, ICAM1, ICAM3, IGF1, IGF1R, IGFBP1, IGFBP2, IGFBP3, IGFBP4, IGFBP6, IL10, IL11, IL12A, IL12B, IL13, IL15, IL16, IL17A, IL1A, IL1B, IL1R1, IL2, IL2RA, IL3, IL33R, IL4, IL5, IL6, IL6R, IL7, KITLG, MIF, NTF3, NTF4, PDGFB, PGF, PPBP, TIMP1, TIMP2, TNFRSF10C, TNFRSF10D, TNFRSF18, TNFRSF1A, TNFRSF1B, TNFSF14, TNFSF18, TPO, TYRO3, VEGFA, VEGFD
